Paper: PMC8847454
Source: Rummagene, which extracts columns of genes from supplementary tables. Genes are given as human symbols even where the study used another organism, and not in the table's order.

Column: 41598_2022_6463_MOESM1_ESM.docx-1-Nearest_gene
Caption: beta effect and standard errors in each GWAS summary statistics, are provided in Table **S1**  Supplementary Information
Genes (36): ADAMTSL3, AGMO, BDNF, CDC123, CDKAL1, CDKN2B, CNPY2, CYBA, EFEMP1, FADS2, FN3K, FOXA2, FTO, GCK, GCKR, GLIS3, GNAS, GNPDA2, GP2, GRK5, HNF1B, IGF1R, KANK1, KCNQ1, MAP2K5, MC4R, MTNR1B, MYO9B, PAX6, PCSK1, PSMD13, RASGRP1, SEC16B, SLC30A8, TFAP2B, TMEM79

Column: 41598_2022_6463_MOESM1_ESM.docx-4-Unnamed_3
Caption: beta effect and standard errors in each GWAS summary statistics, are provided in Table **S1**  Supplementary Information
Genes (13): ABO, BCL2L11, CDKAL1, CTTNBP2, GCKR, LAMA1, NUDT6, RAI1, SUGP1, TMEM18, TP53INP1, UBAP2, ZNF34
